Paper: PMC5315641
Gene lists read by software from the paper's tables and supplementary files (Rummagene). Names were converted to human gene symbols, whatever the organism studied; row order is not kept.

Column: v1.xml-Table_2-Gene_name
Genes (23): PRKCB, CUL1, ABL1, CCNA1, AKT3, NEDD4, POLB, PRKCH, ATR, MCPH1, XRCC1, MRE11, RAD51C, NEIL2, MBD4, FANCE, TP53, SMC5, PPP2R5D, PPP2R5C, STAG2, PPP2R5E, MAX
